Paper: PMC4281593
Gene lists read by software from the paper's tables and supplementary files (Rummagene). Names were converted to human gene symbols, whatever the organism studied; row order is not kept.

Column: main.nxml--Formulation
Caption: Flux for formulations F3–F7 and calcipotriol ointment through dialysis membraneF3F4F5F6F7Calcipotriol ointment
Genes (5): ATP5PF, F2, F3, F5, F7
